Source: Rummagene, which extracts columns of genes from supplementary tables. Genes are given as human symbols even where the study used another organism, and not in the table's order.

Genes (430): ZNF547, TJP1, SCN1B, UGT1A5, PROM2, ZNF19, RAB33B, ADAMTS6, NSD2, FAM20B, ADAMTS19, UTP25, MYOZ3, STK26, PRKD1, POLI, CTCF, CRBN, ZNF454, LRRC75A, SIGLEC12, MRPL43, NUSAP1, REPS2, SQLE, HMGN3, VSIG2, ELF3, ARHGAP32, IBA57, CDK13, PEAK1, PPP1R3A, ZNF473, ARNT2, KCNH2, LRRCC1, HAPLN4, AIFM3, GTF2A2, SMC6, HCCS, ZMYM3, CALM1, MYO1C, ZZEF1, FILIP1L, CACUL1, TFIP11, HERC1, MYOM3, AKNA, PGM5, MGME1, LMO7, NXF1, LDLRAD4, ZNF160, C5, ARL4A, C1orf50, SRCIN1, EPHA10, FLG2, PSD3, DGCR8, CPNE6, RPS6KC1, XK, RAP1GAP2, CIT, ERCC6, OR4D11, N4BP3, AGBL1, ORMDL3, ITGA10, MUC6, ZXDC, ENTREP3, MRM2, PTPA, FADS3, ZC3H6, ZNF135, MAP4, HPS5, DRC4, ATP6V0A1, MYO18A, ABI2, ZKSCAN4, LRRC15, PCK1, ANKAR, NEURL3, SLBP, RNF214, HTR2C, GAS7, PLSCR2, SIAH1, CFDP1, PMP22, PBRM1, CELSR3, SMPD4, SLIT3, PNPLA4, ASAP3, ACKR1, NCALD, FLNB, MSRB3, ASAP1, RNF11, SHB, DOP1A, AIRE, SLC35F5, HTR3E, EIF4A2, LCOR, CAMTA2, FAM217B, MYLK, SEMA4D, MATR3, NFIB, WDR35, PIK3C2A, CEMIP, SCAMP1, CCT2, EPHB3, PRORP, USP49, KIF5A, FGFR3, ATP1B4, FTSJ1, HOXA3, USP26, BRIX1, FECH, SLC16A3, HSPA1L, TMEM62, FAAP100, PDE3A, ROCK1, CPEB4, MAP10, STK31, SFPQ, RFC2, ATP2B4, LY9, ST6GAL1, ASB12, NSFL1C, SHC4, LNX2, PASK, ACOT9, ZNF513, NMUR2, MAP4K5, PCYOX1L, KBTBD4, ZBTB24, PXYLP1, FSD2, TRIM47, TSC2, PSME4, LGR6, ERICH3, SLTM, NIN, C9orf50, RNF213, EIF4G1, MDGA2, CLSTN2, F9, RHOC, GABRQ, LRP4, NFATC1, ZNF692, KRT74, MIS12, SLCO1A2, MXRA7, CPNE1, CYB561D2, PCDHB14, FANCB, CD79A, ALOX15, NFKB1, SMPD1, GPR108, DNMT3A, SYPL2, RET, OR4K15, HDLBP, SEPSECS, CCDC78, CD274, F11R, USH2A, CFAP65, ENDOG, TMEM44, GIGYF1, TRPC3, MORN4, CHST12, RBM12, CHRFAM7A, EZH2, PEX3, ULK4, INTS7, ARAP2, RIOX2, MSN, KLHL24, KRT85, ITGA2B, NPTX1, FAM86B1, KLHL20, RYR1, NES, CHMP1B, PTPN5, PCLAF, UNC45B, TMEM39A, SYNE1, MSL2, ZNF682, ALKBH2, ERCC3, RHOBTB1, SLC18A3, GGT7, IL17D, LRPPRC, SPARCL1, S1PR5, TGFBR2, GRHL3, LMTK3, MAP4K4, RBM39, AKAP8, ZNF561, TACC1, MRPS11, SLC29A2, CEP192, RND3, ZNF776, RBM17, PEAK3, DMPK, LIMK2, ESS2, N4BP2L1, RRS1, KAT7, GOLGA7B, SCN3B, OBSCN, TEX11, LSM12, NCS1, CD276, C7, IL18R1, BLOC1S6, DMXL1, TRDMT1, ERMN, IDH1, SIPA1L3, GPHN, SH2D4A, NFX1, ZSCAN9, SYT4, MYOF, TRIM10, RFX1, ZNF484, EID1, SCGB1D1, SRSF3, MME, DGKH, ARPC1A, AQR, CRKL, CGGBP1, PRPF31, RNF34, CACNA1H, KIF21A, POGLUT3, UPP2, FAT3, OSTM1, INO80, CD1D, DDX25, RGL1, RHOQ, GRINA, KLHL2, SORBS2, TCF20, SPG11, RB1, MRPL42, THYN1, GK5, TRADD, DNAH7, FOXP1, CDH15, CACNA1G, RAPSN, SEMA4G, SLC4A4, PCDH1, SEC61A2, ZNF585A, MBOAT2, CREM, REEP3, GABRE, ANKLE2, SPOCK1, NEXN, FMO2, MAT2B, CSMD2, DYRK2, PPP1R1A, PATJ, CDC42EP4, CHMP2B, CEP350, MAGEC3, CBL, ADAM29, EPB41, ANGPTL6, AMPD2, SLC9A7, ZNF460, ZACN, WDR44, CYB561A3, CDC45, NAP1L4, HIP1, GPM6B, KYNU, CDK16, ARAP1, GOLGA4, BCLAF3, LARS2, TCHH, RBM10, WAPL, FBXO43, SNX1, OCRL, RNF212, CYLD, LILRB5, IL1A, HMGB4, STAG1, SLC7A2, BAX, NUBPL, CUL3, GBP2, EPC2, HSD17B10, ANTKMT, ANO4, ANK1, PHC3, ZNF280D, LCA5, LDAH, MYCBPAP, RAMP3, SOX4, SGCZ, KATNAL1, HSPA5, NT5C, RHPN2, PCDHGA6, UBTF, NCOA4, ADORA1, MAK, AHI1, SPATA18, ZNF648, F13B, BCAR3, TNRC6A, KIF13B, IL34, COL11A1, ENDOD1, NAA35, MMP25
Column: 1476-4598-12-13-S6.xls-Sense-Unnamed_3
Caption: exert their function as non-coding RNAs that regulate other RNAs through RNA: RNA interactions [**6**]  Additional file 6: Table S5Listing predicted interactions between ucRNA transcripts (sense and antisense transcribed) and mRNAs  Click here for file

Genes (609): PER1, ZNF654, ADAM19, DYNLT2, ASH1L, OR10H3, SLTM, TSLIG3B, RNF25, KIAA0232, ZNF750, MEGF11, ANKRD13C, UNC13C, NME7, GPR61, GRAMD1C, PTPRZ1, PCDHGB7, SMAD2, SLC20A2, PKP2, PCDHB2, COL2A1, C18orf54, PCDHGB2, LRP1B, RGS11, NOL4L, NMNAT3, TGIF2, MUC17, ZFTRAF1, NKX3-1, CALD1, CACNA1E, ASXL3, MAP3K4, TTC23, NXF3, ARHGEF3, TRPC5, VPS13B, RNF141, DGKI, ADORA2A, SCARF1, SYNGR2, SH3PXD2A, NOMO3, ACTL6A, SUSD5, GANAB, EMID1, KLHL3, DNAH3, SCHIP1, CLBA1, PNPLA1, PPFIBP1, OLA1, MARF1, EXOC6B, SH3TC2, LIG1, SGSM1, FJX1, USP1, DRAM1, SDF2, PSEN1, GPATCH4, JRK, CPNE1, MMP8, OR5P2, NQO1, PRDM16, PDGFRB, COMMD9, SAXO1, SUPT20H, OR51E2, FN1, RASSF3, INO80, PITX1, IGDCC4, PCCA, FASTKD2, RCC1, JAGN1, BCHE, TRIM38, MPPE1, SFXN2, VWA8, IL6R, WDR5B, GRIA4, SBNO1, PEAK1, PDCD11, PRNP, EIF2B1, BOLL, FBXO41, EPHA8, HS6ST3, KRTAP24-1, MYH7, SCN3A, LTB4R, VIM, HPS6, TTC4, THBS2, SLC34A2, MLXIPL, PPIP5K1, PPP6R1, CA2, GABRG2, SREBF1, OCRL, HK2, DIDO1, NEDD4L, MAGEC2, CDCA2, CDADC1, NUP153, ZC3H14, DNAJB8, BGLAP, TASOR, TAFA1, OBSCN, TCP1, DCUN1D2, ERP44, NFIL3, PHC3, GYG2, DDX43, GPATCH8, ORMDL3, OPN5, DYNC2LI1, IL18BP, NR4A3, RGN, EDN1, ADGRL2, ZNF398, FLRT2, RAX2, LIN9, LDB3, VPS13A, ABCA10, HLA-A, GPR174, ARSG, NIT1, PTGS1, CDH23, AFF3, FOXE1, SLC35D1, TNNI1, USF3, LCT, KCNK2, ABCG1, FADS6, DNMBP, SASH1, TRIM55, LIAS, GALNT14, ELAC1, SULF2, CCDC34, NUDT16, FTSJ1, RELCH, SERPINE1, AMPH, ASB11, KIF1B, SPG11, ST3GAL3, TCHH, AFDN, ORM2, USH2A, SLC25A30, ANKRD28, ZMAT3, FGFR1, ZSCAN2, ABCC12, FASN, SORBS1, NF2, RBSN, DMPK, HMGN4, NEB, GTPBP6, RFX7, SIX4, POLR2D, P2RY4, ARHGAP29, IL3RA, CDC14B, ATP2A2, ZBTB24, TGFB1, SGCD, CEP104, NLRP11, MEDAG, PSAP, CYP2A7, NAA25, C1orf105, ANAPC11, ADAMTS1, ZC3H13, PCDH11Y, ARMC8, KSR2, UTP14C, SP8, ZNF205, OGN, MAGEB3, R3HDM2, STAT1, PEX7, NUF2, FAAH2, SEMA5B, MGAT3, EXTL2, LLGL2, CRY2, USP26, BRD4, PLN, DENND4A, SH3BP5, DCSTAMP, ACSL1, PI4KA, PLA2G4A, MACF1, PASK, RGR, ADAMTSL4, CSMD1, MECP2, IL10RB, DISP1, ZNF646, CARD14, PWWP2B, SNRNP200, NR6A1, RNF182, SCYL3, COL4A5, NIBAN1, KYAT3, ARHGAP31, TEDDM1, NUP62, CADPS2, SNN, KRTAP10-7, HAPLN1, DRD3, NTS, SLC8A1, CELSR3, DOK5, RNF8, XAGE1B, OR1S2, ADGRG4, CCDC85A, CLTA, NOS1, SLAMF6, SPRN, CD69, ENTPD5, TAF15, PRPH2, ZNF420, UBE4A, SYNE1, LARP4, ABL1, PHLPP1, ADAM9, SMPDL3B, GUCA1A, RPS6KC1, DIPK2A, UST, AGXT2, PCF11, DNALI1, CRIM1, SUN2, RBMS2, OR5D13, LRRIQ1, PPP1R2, FXN, TNFSF12-TNFSF13, ATP6V1H, METTL18, USP32, MRPL19, SRRM4, RND3, ZNF695, MYO18A, RNF10, BPTF, TBL1XR1, IARS1, PHAF1, KIF7, SPTAN1, FAM90A1, JAG1, OR5AC2, SRRM1, MINDY1, CEP20, KTN1, PRELID3B, IBA57, ALDH7A1, RPGRIP1L, HOXC11, NCKAP1, SLC5A10, MN1, ZNF682, OGDH, SCAPER, ITPR1, CSN3, SOCS4, PTCD3, MRPS22, AKAP13, CYP1A1, PRRC2A, SF3B1, ZDHHC17, HRNR, CHRDL2, OR2T27, TAS2R40, MRPL22, UBE2L6, CHD8, ADAM28, GPR180, ABCC1, CES3, DDX19A, OR5B21, RASA4, NCOR2, ATPAF1, APOA4, XPO4, TRAF6, SYNE2, PAX4, TMEM132E, GLRA2, EDEM3, TNFRSF1B, CDC42EP1, AGBL5, FAM53C, MAGI1, ABHD2, VAT1, LMF1, HOMEZ, TMEM129, CDKN2B, CTSB, BSCL2, ANKHD1-EIF4EBP3, SLC25A36, NOMO2, RGS12, TMEM63A, MCF2, DNASE1L3, SIGLEC10, ANKRD35, ZRANB1, VGLL3, SLC4A2, PCNA, ATP6V1G1, RAI14, SOX12, F8, DMKN, ADAMTS20, SACS, OR2M2, ANKRD7, BLZF1, GSTCD, ANKRD17, DIPK1B, SCRT1, OR2T1, CLSTN2, SLCO1C1, ZFHX3, KCTD12, IL33, DHRS12, MYH1, TGFBR2, SLC11A2, ZNF468, ZC3H6, GOPC, AOX1, MYPN, NAP1L4, HMGCS1, MAP1LC3B, SYNM, SLC33A2, SMARCC1, SWAP70, TACR1, NOTCH4, GNL3L, URGCP, ZNF391, COA4, DLGAP4, GLB1L, KLHL42, ARSD, NOTCH1, CAMKK2, DERA, KCNIP4, ADGRG6, ATMIN, SOX6, ZBTB26, VCF1, ZNF33B, PDIA2, RYR2, ZMIZ2, TNPO2, GREM1, KCNC4, FAM89B, HS3ST3B1, ZNF772, MMS19, FANCB, PAM, MAPK7, TSPOAP1, SANBR, DNM1L, KCNQ5, ZW10, GPR132, TYSND1, FBXL5, WNT3, SPG7, THRSP, LIPF, OAS2, SEPHS1, ZAN, CACNG2, ELF2, SSB, SP6, OR2B6, CEP170B, CFH, GALE, JMJD1C, SPRR4, NUTM2A, TENT4B, TOP2B, QRFPR, CYB5R4, DSPP, DHPS, MAP3K10, SEC24D, AMOTL2, TBL2, NRGN, OR5L1, PPTC7, RSF1, PRPS1, CCDC74A, POPDC1, ANKHD1, MRPL57, CTNND1, ZNF419, SLK, NCDN, TMEM201, ZNF23, CTSK, TESK2, CD200, BBOF1, TTYH2, TRIM69, MATR3, XKR7, FCHO2, BACE1, ITIH1, LRRC14, ASB8, TRAPPC10, HMBOX1, NCKAP5, PIK3AP1, AGAP3, ZCCHC4, VAMP7, SLC6A6, PLEC, PRKCA, ACLY, GOLGA3, ZNF236, UGP2, S1PR5, FOXB1, GLB1L3, SLC35A2, TRPC3, NAB1, DNAH8, SERPINC1, NSD2, THSD7B, S100PBP, SLITRK5, CCNY, SHPRH, SCN2A, GLYATL1, STOX1, FAHD1, COL6A3, C5orf22, DTNA, PLEKHG6, OSBPL3, AMOTL1, PTGR3, DNAJC15, OR52H1, ALB, FBXO25, CPT1C, YWHAE, CD101, GTF2A2, ABCC3, CHD2, DYRK1A, LYSMD3, BACH1, GNB5, THSD4, PRRC1, PGPEP1, PPP1R15A, BCL2L2
Column: 1476-4598-12-13-S6.xls-Antisense-Unnamed_3

Genes (33): HOXC6, SHOX2, IER3IP1, BHLHE22, POLG2, GPD2, ESAM, ZNF503, DPP7, SNX19, MRM1, HIF1AN, TAF4B, DPH6, DRGX, PSAT1, LRP12, POLA1, RASSF2, TET1, IRX5, AAGAB, HOXB3, GABRP, FANCL, POLR3B, APOL5, MED12, SP3, DMRT1, BOD1, MAPKAP1, ERI3
Column: 1476-4598-12-13-S8.xlsx-Sheet1-Unnamed_4
Caption: developed with a total of 962 probesets representing sense and antisense sequences for the 4**8**  Additional file 8: Table S7That contains the updated annotation of selected UCR-encoded transcripts based on UCSC version hg19, NCBI build 37 coordinates  Click here for file

Genes (27): RANBP17, POLA1, NLGN3, BNC2, SLC23A2, PTBP2, NTM, OLA1, DACH1, HOXB5, BTRC, RBFOX2, MEIS2, FOXP4, SKOR2, DDX5, IQCH, RNF220, MECOM, RSRC1, KCTD1, GRIN1, PBX3, MGMT, RFX4, CCAR1, CPEB4
Column: 1476-4598-12-13-S8.xlsx-Sheet1-Unnamed_5

Genes (34): MZT1, HOXB6, BHLHE22, CYP7B1, PAX2, OPCML, CNTLN, CEP95, IRX6, PTPRD, ARX, UBE3C, DPCD, ZNF536, MECOM, GALNT5, EBF3, UNCX, HOXC4, ZFPM2, MDFI, ERCC6, PRKD1, BCL11A, TLE4, TMEM53, LRRC26, RAB9B, STOX1, TMCO5A, APOL3, DMRT3, DPYD, C5orf47
Column: 1476-4598-12-13-S8.xlsx-Sheet1-Unnamed_6

Paper: PMC3626580
